Paper: PMC12137166
Source: Rummagene, which extracts columns of genes from supplementary tables. Genes are given as human symbols even where the study used another organism, and not in the table's order.

Column: mmc1.pdf-19-Antigen
Genes (16): ALDOA, FBP1, GLS, GLS2, GOT2, GYS1, LDHA, PARP1, PARP9, PCK2, PFKP, PGD, PNP, PPAT, PYGL, SLC1A5

Column: mmc1.pdf-30-Unnamed_0
Genes (20): ACLY, ALDOA, CAD, CS, DHODH, GLS, GOT2, HK2, LDHA, MDH1, MDH2, ME1, OGDH, PARP1, PCK2, PKM, PNP, PPAT, SDHA, TKT

Column: mmc1.pdf-42-LDHA
Genes (10): ALDOA, FBP1, GLS, GLS2, GOT2, PCK2, PGD, PNP, PPAT, SLC1A5
